Gene lists read by software from the paper's tables and supplementary files (Rummagene). Names were converted to human gene symbols, whatever the organism studied; row order is not kept.

Genes (47): ITSN2 PRAG1 HCN2 ZC3H12A ULBP2 GJB4 SLC2A9 FREM3 PTGER3 PSG8 CUL9 TBC1D14 BSN SCAF8 IGSF9 PWWP2B RNF187 ZC3H4 MROH7 SLC4A1 RAB33B ADAMTSL2 SERPINB4 NECAP2 OBSCN FBXO41 IQCE EXO1 VSX1 ARSD XRN1 SLC22A15 ATP6V0D2 SEZ6L2 WFDC11 ADGRV1 HYAL3 ARPC1B FLG MAGEC1 PLEKHA6 EPC1 ZNF780B SLC25A5 ADAMTS13 UNC13A POU5F1B
Column: 12891_2016_Article_936.nxml--Gene
Caption: The whole genome analysis of proband (211**3**)  Adapted from Le Goff & Cormier-Daire (2008), Relevant Diseases Associated with THE ADAMTS(L) familyADAMTS2ADAMTS10Thick skinJoint limitationLens dislocationADAMTS17ADAMTS13Thrombosis of short stature and extremetiesCardiac vascular diseaseADAMTSL4ADAMTSL2

Paper: PMC4754938
